Paper: PMC13677009 (part 2 of 4)
Gene lists read by software from the paper's tables and supplementary files (Rummagene). Names were converted to human gene symbols, whatever the organism studied; row order is not kept.

Column: develop-153-205552-TableS1.xlsx-DEGsNF25_laevis_fg_endo_RA_down-ORTHOLOG_HUMAN_SYMBOL; develop-153-205552-TableS1.xlsx-common_RA_suppressed-Frog_25nM_RA_suppressed
Genes (610): AASS ABCG2 ACER2 ACOD1 ACSS1 ACVR1 ADAMTS1 ADARB1 ADD2 ADH5 AFAP1L1 AGPAT4 AGR2 AKT1 ALAS2 ALDH1A2 ALDH7A1 AMOTL1 AMPH ANK1 ANKRD35 ANO9 ANXA1 ANXA5 AREG ARHGEF3 ARR3 ASCL1 ASRGL1 ATOH7 ATP13A5 ATP1A2 ATP1A3 ATP1B1 ATP1B2 ATP1B3 ATP2A1 ATP2C2 ATP5IF1 ATP6V1G3 BAG2 BAIAP2 BAMBI BARHL2 BEST2 BMP2 BMP4 BTBD3 BTBD6 C22orf15 C2CD2L C7orf57 CA10 CA14 CA8 CABP7 CADM4 CALB1 CALHM2 CAPN9 CASS4 CBFA2T2 CBY1 CCDC28B CCDC42 CCDC92 CCN1 CCNB3 CCND1 CCNJ CD37 CD44 CD79A CD9 CDC25B CDC42EP3 CDC42SE2 CDC50B CDH2 CDKN1A CDON CDX1 CELF2 CELF3 CEMIP CEP85L CH25H CHGA CHST2 CHST7 CISH CKAP2 CKB CKM CLDN4 CLGN CLIC3 CLIP2 CNFN COL17A1 COL27A1 COL2A1 COMT COQ8A CORO2B CPE CRABP2 CRIP1 CRIP3 CRISP1 CRLF1 CRMP1 CRP CRX CRY1 CSF3 CTSS CXCR4 CYFIP2 CYP11A1 CYP26C1 CYP27C1 CYRIB DBNDD1 DBX2 DEPDC7 DIPK1A DLL1 DLX2 DMRTA1 DNAJC27 DNALI1 DPYSL2 DPYSL3 DPYSL4 DUSP1 EBF2 EDA2R EDN1 EEPD1 EGFL6 EGFLAM ELAVL3 ELAVL4 ELOVL4 EMP2 ENDOU EPHA4 ERCC1 ESM1 ESRRG ETV2 EXOC3L2 EYA1 FABP6 FABP7 FAIM FAM110C FAM151A FAM171A2 FAM43A FAM53A FBLN1 FCHO1 FCN1 FCRL5 FECH FGF20 FGF3 FGG FJX1 FOXC2 FOXD1 FOXD2 FOXE1 FOXG1 FOXJ1 FOXL2 FOXN4 FOXQ1 FREM1 FRMD3 FRMD4B FRZB FST FSTL3 FZD1 FZD4 GAD1 GAL3ST4 GALNT18 GAP43 GATA1 GDAP1L1 GDF11 GDI1 GEMIN7 GFI1B GMDS GNAO1 GNAT2 GNB3 GNG13 GNG2 GNG3 GNGT1 GP1BB GPM6A GPM6B GPR160 GPR65 GPSM1 GPX1 GRAP GREM1 GRHL1 GRHL3 GRIK1 GSC GSTO1 HAS2 HBA1 HBA2 HBD HBE1 HBG2 HEG1 HES2 HES3 HES4 HES5 HES6 HEY1 HHEX HMBS HOXA3 HPGDS HS3ST1 HSD11B1L HTRA1 ID2 ID4 IER5L IFT43 IGFBPL1 IKBKE IL17RD ILDR2 IMPA2 INHBA INKA1 INPP5A INSIG1 INSM1 INSM2 IRX1 IRX2 ISL2 ITGA5 JAG1 KATNAL2 KAZALD1 KIF26A KIFC3 KIRREL2 KLF15 KLF17 KLF6 KPNA7 KRT12 KRT19 KRT8 LBHD1 LCP2 LEF1 LHFPL3 LHX1 LHX3 LITAFD LMAN1L LMO1 LMO2 LPAR1 LPAR2 LRAT LRIG3 LRP4 LRRC8E LRRN1 LYAR MAB21L1 MACROH2A1 MAGI1 MAL MAP2 MAPDA MAPK15 MAPRE3 MAPT MARCHF8 MATN4 MCOLN3 MEIS2 METTL18 METTL27 MEX3B MFAP2 MID1 MID1IP1 MLLT11 MMP8 MN1 MNS1 MOB2 MOK MOS MSI1 MST1R MSX1 MSX2 MTCL1 MTRFR MTSS1 MXI1 MYC MYCN MYH4 MYL1 MYL11 MYT1 MZT1 N4BP3 NANS NAPEPLD NAT16 NCAM1 NCS1 NDNF NDRG1 NECTIN3 NELL2 NETO2 NEUROD1 NEUROD4 NEUROG2 NFE2L3 NGF NHLH1 NHS NIPAL4 NOTUM NOVA1 NOVA2 NOXO1 NR2E3 NR4A1 NRARP NRP1 NSDHL NTN5 NUSAP1 OCM OTX2 PAK1 PALD1 PAQR9 PARP3 PAX1 PAX6 PAX9 PCBP1 PCBP2 PCDH8 PCDHGA3 PCNA PCP4L1 PDE4B PDE6H PDGFA PDGFRL PDLIM2 PEA15 PHGDH PIDD1 PIK3R3 PLEKHG7 PLK2 PLOD2 PLPPR1 PLSCR3 PLXNB1 PMEPA1 PMP22 PNP POU3F1 POU4F1 PPA1 PPP1R14C PPP1R16B PPP2R3A PRDM13 PRDX2 PRKAR1B PRPH PRR5 PRSS8 PTAFR PTGS1 PTGS2 PTPRD PTPRT PYY RAB33A RAB3A RAB3D RAI2 RAP1GAP RAP2B RARG RASD1 RASGEF1A RASSF10 RASSF4 RAX RBP1 RCN3 RCVRN RD3 RDH10 RELN RFESD RGMB RGS1 RGS20 RLBP1 RND1 ROBO4 RPAIN RRP15 RSPO3 RTBDN RUNDC3A RXRG S100A10 S1PR5 SACK1C SASS6 SATB2 SCG5 SCNN1A SCUBE2 SEMA3B SEMA3F SEMA4A SEMA6D SEPTIN6 SERPINF1 SERPINH1 SFRP2 SFRP5 SFTPB SGCG SGSM3 SHISA2 SIPA1 SIX1 SIX3 SIX6 SLC12A3 SLC13A5 SLC16A3 SLC1A3 SLC25A36 SLC29A1 SLC2A4 SLC39A8 SLC41A3 SLC4A1 SLC7A3 SLC7A5 SMAD3 SMC2 SMIM12 SMPDL3A SNAI2 SNAP25 SNCB SNX20 SOCS3 SOCS4 SOSTDC1 SOX11 SOX15 SOX3 SOX8 SPAM1 SPRED1 SPRY1 SPRY4 SPSB1 SPTLC3 SSBP1 SSBP2 ST3GAL1 ST3GAL5 STK4 STMN1 STMN2 STXBP1 SULF2 SULT2B1 SULT6B1 SUSD1 SUV39H2 SYN1 SYP TAL1 TAMALIN TBC1D30 TBX1 TBX2 TCAF1 TCF15 TCIM TFAP2A TFAP2B TGFBI THAP11 THBS4 TIPE2 TLCD3B TLL1 TLX1 TMCC1 TMEM169 TMEM221 TMEM238 TMEM35A TNC TNFRSF11B TNFRSF6B TNIP2 TNNC2 TNNI1 TNNI2 TNNT3 TNS4 TOR4A TOX2 TOX3 TP63 TPBG TPD52 TPGS1 TRAF4 TRIL TRMT6 TRMT9B TRPV4 TSPAN1 TSPAN17 TSPAN18 TSPAN32 TTLL1 TTYH1 TUBA1A TUBA1B TUBA1C TUBB2B TUBB3 TUBG1 TULP1 TULP2 TUSC3 TWIST1 TXNL4B UBE2QL1 UBP1 UBTD1 UCK2 UCP2 UPK1B UQCC6 UROS USP54 VAMP2 VASH1 VCAN VEGFA VGLL1 VGLL2 VILL VSIG4 VSX1 WASHC3 WFDC2 WNT2 WNT4 ZBTB18 ZDHHC2 ZEB2 ZFP36L1 ZIC2 ZNF33A ZNF385A ZNF534 ZNF608 ZNF750 ZSWIM4 ZSWIM7

Column: develop-153-205552-TableS1.xlsx-common_RA_activated-NF25_laevis_25nM_RA_up-regulated_n_1037_genes
Genes (920): AADAC ABCC2 ABCG2 ABHD1 ABHD12 ABHD14A ABHD15 ABHD4 ABLIM1 ABTB1 ACAD11 ACO1 ACOT12 ACOX1 ACOX3 ACSBG2 ACSL4 ACSL5 ACSS3 ACTA2 ACTC1 ACTN2 ACY3 ADA ADAM17 ADAMTS10 ADAMTS3 ADAMTS7 ADAP1 ADCK5 ADCY9 ADD3 ADGRG2 ADH1C ADH7 ADIPOR2 ADM ADPRHL1 AGBL5 AGL AGPAT1 AGPAT2 AGPAT4 AGR3 AGT AGXT AHCY AHCYL2 AIRE AKR1A1 AKR1B1 AKR1C1 AKR1C8 AKR1D1 ALCAM ALDH16A1 ALDH1A1 ALDH3B2 ALDH5A1 ALDH6A1 ALPK1 ALPK2 AMBP AMDHD2 AMFR AMN ANGPT2 ANGPT4 ANGPTL4 ANKH ANPEP ANTXR2 ANXA13 ANXA9 AOAH AP3D1 APCDD1 APLP2 APOA1 APOA4 APOB APOBEC2 APOC2 APOE AQP9 ARF1 ARHGAP1 ARHGAP18 ARHGAP22 ARHGAP28 ARHGAP45 ARHGEF18 ARL8A ARMH4 ASAH1 ASAP3 ASB2 ASB5 ASCC1 ASCC3 ATAD1 ATF3 ATF6 ATF7 ATG9A ATL2 ATP11C ATP13A4 ATP2C1 ATP6V1B1 ATP9B AVPR2 AXIN1 AXL B3GNT5 B4GALT5 BASP1 BBOF1 BBOX1 BCAS3 BCL2L10 BCL7B BCR BHLHE40 BICC1 BIN1 BIN3 BLNK BMF BNIP3L BORCS7 BRAP BROX BTBD9 C1GALT1C1 C2CD2 C4A C7 CA14 CA2 CA5B CALCOCO1 CALML4 CAMK1D CAPN13 CAPSL CAV2 CAVIN1 CBLC CBX6 CCDC126 CCKAR CD274 CD302 CD74 CDC14A CDC14B CDC50A CDH17 CDHR3 CDK14 CDO1 CDS2 CEBPE CELSR1 CENPK CENPU CEP41 CERK CERS3 CERT1 CFAP157 CFB CFL2 CGA CGREF1 CHCHD10 CHD5 CHID1 CHPT1 CIDEC CISH CLDN34 CLDN5 CLEC14A CLEC19A CLIC1 CLPX CLU CMPK2 CNKSR1 CNNM4 CNPY1 COG3 COL11A1 COL13A1 COL1A1 COL1A2 COL6A2 COL9A1 COL9A3 COMMD5 COMT CORO2A COTL1 CP CPB2 CPLX2 CRB2 CREB5 CREG1 CRELD1 CRIP3 CROT CRTC1 CRYBA1 CRYBG2 CRYZ CSDC2 CSRP2 CSRP3 CTBS CTHRC1 CTRC CYB5A CYB5B CYB5R2 CYB5R3 CYP1A1 CYP26A1 CYP26B1 CYP2B6 CYP2E1 CYP2J2 CYP4B1 DACH2 DAGLB DAP DCDC2 DDB2 DEGS1 DGAT2L6 DHCR24 DHH DHRS3 DHRS4 DIABLO DMAC2L DNAAF9 DNAH14 DNAJB6 DNASE1L2 DNER DNM1 DNM2 DNPEP DOCK5 DOK6 DOP1B DPYD DSE DTNA DUSP16 DUSP5 EBP EDC3 EDEM1 EDEM2 EDEM3 EDN1 EDNRA EEIG2 EHD2 EHD4 ELK1 ELL3 EMILIN1 EMP3 ENOSF1 ENPEP ENPP4 ENTPD2 ENTPD5 ENTPD6 EPAS1 EPB41L3 EPB41L4A EPHX1 EPHX2 EPHX3 EPS8L2 EPS8L3 ERGIC1 ERMP1 ERN2 ERP27 ERRFI1 ESCO1 EVC EZH1 F10 F12 F9 FABP1 FABP2 FABP3 FADD FAM107B FAM114A1 FAM120B FAM13B FAM167A FAM169A FAM174B FAM3A FAM3B FAM81B FANK1 FBXL4 FBXO32 FBXO4 FCN1 FDFT1 FETUB FHDC1 FILIP1 FKBP1B FLNC FNDC3B FOSL2 FOXF1 FOXI1 FOXJ3 FOXP2 FOXRED2 FRAS1 GAL3ST1 GALE GALNS GALNT11 GALNT12 GALNT2 GALNT7 GASK1B GATA3 GATA4 GATA5 GATA6 GBA2 GBF1 GC GCLC GCM1 GCNT3 GDF15 GFI1 GFPT2 GFRA3 GHR GJD3 GLA GLG1 GLMP GLO1 GLRX GNPDA1 GNPDA2 GOLM1 GOLPH3L GOSR1 GPD1 GPR155 GPR160 GPR37 GPX3 GRK6 GRTP1 GSTA1 GSTM1 GSTT1 GTPBP1 H1-8 H6PD HAAO HAND2 HAO2 HCRTR2 HDLBP HERC1 HERC2 HINT3 HKDC1 HMGCR HMOX1 HNF1B HNMT HOGA1 HOXA1 HOXA5 HOXB1 HOXB2 HOXB4 HOXB5 HOXC5 HOXD1 HOXD3 HOXD4 HPCAL1 HPGD HPN HRH2 HSD11B1 HSPB7 HYKK HYOU1 IAH1 IDH1 IFI35 IFRD2 IGFBP2 IGFBP4 IGSF11 IHH IL10RB IL11RA IL17RA IL17RC IMMP2L INF2 INHBA INPP4A INPP5F IPMK IRF3 ITFG1 ITGA7 ITGB1BP2 ITIH4 ITLN1 ITPRIPL2 IYD JAK2 JKAMP JMJD8 JUND KANK1 KCNJ13 KCP KHK KIAA1614 KIT KLB KLF2 KLHL36 KNG1 KRT20 KRT7 KXD1 KYAT3 L3HYPDH LASP1 LATS2 LBR LCAT LENG9 LGALS2 LIMK2 LIN28B LIPE LIPH LMBRD2 LMF1 LMTK1 LNX1 LNX2 LOXL2 LPP LRRC10 LRRC20 LUM LYN LYPD1 LYPD6B LYSMD1 LYSMD4 LYZ LZTS2 MAMDC2 MAN2A1 MAP1LC3A MAP2K1 MAP3K1 MAP4K3 MAP4K5 MAP7D2 MAPKAPK2 MASP2 MASTL MB21D2 MBOAT1 MCFD2 MCU ME1 MECOM MEMO1 MET METTL24 MFAP3 MFSD8 MIB2 MICAL2 MICAL3 MICU1 MICU2 MLANA MLLT6 MLXIPL MMP3 MOCS1 MON1A MPND MPPED2 MPZL2 MSRB1 MSRB2 MSRB3 MTMR12 MTMR14 MTMR9 MYBPC3 MYH6 MYL3 MYL4 MYL7 MYLIP MYLK MYO6 MYOCD MYOM1 NAGPA NANS NBAS NCOA1 NCS1 NDST1 NECTIN4 NEFL NEFM NEK1 NEXN NGEF NHERF1 NINJ1 NIPA1 NKX2-5 NKX6-2 NMNAT2 NMRAL1 NOCT NOSTRIN NOXO1 NR0B1 NR1H2 NR1I3 NR2F2 NR6A1 NSF NT5C2 NT5M NUCB1 NUDT2 NUPR1 NXPE2 OBSL1 OGDHL ONECUT1 ONECUT2 OPTN OSBPL3 OSR1 OSTM1 OTUD7B OVCA2 OXCT1 OXNAD1 OXR1 PAFAH2 PAH PANK1 PAPSS2 PARN PCED1A PCK1 PCOLCE PCSK7 PDE4C PDK3 PDX1 PDXK PDZK1 PDZK1IP1 PEX11G PEX5 PFKP PGLYRP2 PHYH PHYHD1 PID1 PIP4P1 PLA2G7 PLD1 PLEKHA4 PLEKHB2 PLPP5 PLTP PLXND1 PMM1 PMM2 PMVK PNCK PNRC2 PON2 POPDC1 POPDC2 POSTN PPIP5K1 PPL PPP1R13B PPP1R3C PPT2 PRDM11 PRDX5 PRELID2 PRELID3B PRKACA PRKAG2 PRKAR2A PRKCA PRKCZ PRMT2 PROC PRODH2 PROM1 PROS1 PRSS12 PRTG PSAP PSPH PTGER3 PTGR2 PTGR3 PTP4A3 PTPN6 PTS PXDC1 PXK PXYLP1 QDPR R3HCC1L RAB11FIP1 RAB15 RAB20 RAB22A RAB30 RAB3B RAB3GAP2 RAB8A RAMP1 RAP1GAP2 RARB RASL11B RASSF6 RBM47 RBP1 RBP2 RBPMS RBPMS2 RCSD1 RDH5 REL REST RFX6 RGCC RGN RHBG RHOBTB1 RHOF RIBC1 RILPL1 RIPK2 RIPPLY3 RITA1 RNF128 RNF180 RNF208 ROBO1 RPS27L RSPH6A RSU1 RUBCNL RUSF1 SACK1A SACK1G SAMHD1 SAMTOR SAR1B SCAMP1 SCARB1 SCD SCHIP1 SCYL2 SDF2L1 SEC14L3 SEC24A SEC24D SELENOI SEMA3A SEMA3D SEMA3E SEMA4B SERPINA1 SERPINE1 SERPINF2 SESN1 SESN3 SFRP2 SGCB SH2D4A SH3BGR SH3BP1 SH3BP2 SH3GLB2 SH3PXD2B SH3TC1 SHBG SHFL SHISA3 SHISA7 SIRT2 SKI SLC10A3 SLC12A1 SLC13A2 SLC13A5 SLC16A12 SLC17A5 SLC20A2 SLC25A16 SLC25A22 SLC25A42 SLC25A43 SLC27A2 SLC27A4 SLC28A3 SLC2A12 SLC2A2 SLC30A7 SLC31A1 SLC33A1 SLC34A2 SLC38A10 SLC38A8 SLC38A9 SLC39A13 SLC39A4 SLC40A1 SLC41A2 SLC5A3 SLC5A5 SLC60A2 SLC66A1 SLC7A7 SLC7A9 SLC8A1 SLC9A1 SLCO1A2 SLCO1B3 SMCHD1 SMYD1 SNCAIP SNX24 SOAT1 SOD3 SORBS3 SORD SOWAHC SPA17 SPAG6 SPART SPHK1 SPRYD3 SPSB3 SRD5A2 SREBF2 ST6GAL1 STARD8 STAT2 STAT5B STEAP1 STING1 STK10 STOM STOX1 STRA6 STXBP6 SUCLG2 SUGCT SULT1C4 SUSD2 SYNJ2BP SYNRG TAOK3 TAP1 TAX1BP1 TAX1BP3 TBC1D14 TBX20 TBX5 TCN2 TDRD5 TECPR2 TGFB1I1 TGM1 THBS3 THNSL2 TIMP1 TINAGL1 TLCD3A TLCD4 TLX3 TM4SF5 TM6SF2 TM9SF1 TMC5 TMED1 TMEM11 TMEM135 TMEM178A TMEM229B TMEM252 TMEM255A TMEM267 TMEM268 TMEM38B TMEM45B TMEM62 TMEM63A TMEM79 TMEM86A TMEM98 TMLHE TNFAIP1 TNFRSF9 TNNC1 TNNI3 TNNT2 TOGARAM2 TOR1B TP73 TPM2 TPTE2 TRABD2B TREH TRIM24 TRIM26 TRIM3 TRIM54 TRIM55 TRIM66 TRIM72 TSC22D2 TSHZ2 TSPAN1 TSPAN12 TSPAN13 TTC6 TTR TWF1 TWSG1 UBE2A UBXN6 UCK1 UCMA UCP1 UGGT2 UGT1A1 UGT1A6 ULK1 UNC119B UNC45B UPB1 USH1C USP12 USP13 USP15 USP32 VAC14 VASN VEGFC VIL1 VIT VKORC1 VSIR VTN VWA1 WBP2NL WDR25 WDR44 WDR7 WNK1 WNT5A WWC2 XPNPEP2 XYLB ZER1 ZFPL1 ZNF385B ZNF782 ZNRF2 ZP4

Column: develop-153-205552-TableS1.xlsx-common_RA_activated-151_common_RA_activated_genes_Xenopus_human_overlap
Genes (151): ABLIM1 ACSL4 ADA ADD3 ADM AKR1A1 AKR1D1 AMBP AMFR ANTXR2 APOA1 APOB ARMH4 ASAH1 ASAP3 B3GNT5 BBOF1 BHLHE40 BICC1 BIN1 CAPN13 CAPSL CAV2 CBLC CCDC126 CD74 CDHR3 CELSR1 CFAP157 CGA CGREF1 CHCHD10 CHPT1 CLEC19A CRIP3 CTHRC1 CYB5A CYP26A1 CYP26B1 DCDC2 DHRS3 DNAH14 DNER DPYD DUSP16 EDEM1 ENPP4 EPB41L3 EPB41L4A EPHX2 ERRFI1 FAM107B FAM167A FAM81B FANK1 FOSL2 GATA4 GATA5 GATA6 GDF15 GFRA3 GPR160 HMOX1 HNF1B HOGA1 HOXA1 HOXB1 HOXB2 HOXB4 HPCAL1 HRH2 HYKK IDH1 IGFBP2 IGSF11 IHH ITGB1BP2 ITLN1 KCNJ13 KIT KRT7 LNX1 LRRC20 MAP4K5 MECOM MET MOCS1 MPPED2 MSRB2 MYLIP NGEF NMNAT2 NT5M ONECUT1 ONECUT2 OSR1 OTUD7B PHYH PLA2G7 PLTP POPDC1 PPP1R13B PRKCA PTP4A3 PXDC1 RAP1GAP2 RARB RASL11B RASSF6 RBP1 RBPMS RFX6 RGN RHOBTB1 RIBC1 RIPPLY3 RNF128 RNF208 RUBCNL SAR1B SCAMP1 SCD SERPINE1 SERPINF2 SESN1 SHFL SLC2A12 SLC30A7 SLC34A2 SOAT1 SPA17 SPAG6 ST6GAL1 STARD8 STAT5B TAOK3 TAX1BP3 TINAGL1 TLCD4 TMEM135 TMEM178A TMEM229B TMEM268 TMEM86A TRABD2B TSHZ2 TTC6 TTR VSIR VTN ZNRF2

Column: develop-153-205552-TableS1.xlsx-common_RA_suppressed-NF25_laevis_25nM_RA_down-regulated_n_676_genes
Genes (579): AASS ABCG2 ACER2 ACOD1 ACOT12 ACSS1 ACVR1 ADAMTS1 ADARB1 ADD2 ADH5 AFAP1L1 AGPAT4 AGR2 AKT1 ALAS2 ALDH1A2 ALDH7A1 AMOTL1 AMPH ANK1 ANKRD35 ANO9 ANXA5 AREG ARR3 ASCL1 ASRGL1 ATOH7 ATP13A5 ATP1A2 ATP1A3 ATP1B1 ATP1B2 ATP1B3 ATP2A1 ATP2C2 ATP5IF1 ATP6V1G3 BAG2 BAIAP2 BAMBI BARHL2 BEST2 BMP2 BMP4 BTBD3 BTBD6 C2CD2L CA10 CA14 CA8 CABP7 CADM4 CALB1 CALHM2 CAPN9 CASS4 CBFA2T2 CBY1 CCDC28B CCDC42 CCDC92 CCN1 CCNB3 CCND1 CCNJ CD37 CD44 CD79A CD9 CDC25B CDC42EP3 CDC42SE2 CDC50B CDH2 CDKN1A CDON CDX1 CELF2 CELF3 CEMIP CEP85L CH25H CHGA CHST2 CHST7 CISH CKAP2 CKB CKM CLDN4 CLGN CLIC3 CLIP2 COL17A1 COL27A1 COL2A1 COQ8A CORO2B CPE CRABP2 CRIP1 CRIP3 CRLF1 CRMP1 CRX CRY1 CSF3 CTSS CXCR4 CYFIP2 CYP11A1 CYP26C1 CYP27C1 CYRIB DBNDD1 DBX2 DEPDC7 DIPK1A DLL1 DLX2 DMRTA1 DNAJC27 DNALI1 DPYSL2 DPYSL3 DPYSL4 DUSP1 EBF2 EDA2R EDN1 EEPD1 EGFL6 EGFLAM ELAVL3 ELAVL4 ELOVL4 EMP2 EPHA4 ERCC1 ESM1 ESRRG ETV2 EXOC3L2 EYA1 FABP6 FABP7 FAIM FAM110C FAM151A FAM171A2 FAM43A FAM53A FBLN1 FCHO1 FCN1 FCRL5 FECH FGF20 FGF3 FGG FJX1 FOXC2 FOXD1 FOXD2 FOXE1 FOXG1 FOXL2 FOXN4 FOXQ1 FREM1 FRMD3 FRMD4B FRZB FST FSTL3 FZD1 FZD4 GALNT18 GAP43 GATA1 GDAP1L1 GDI1 GEMIN7 GFI1B GJC1 GMDS GNAO1 GNAT2 GNB3 GNG13 GNG2 GNG3 GNGT1 GP1BB GPM6A GPM6B GPR160 GPR65 GPSM1 GPX1 GRAP GREM1 GRHL1 GRHL3 GRIK1 GSC GSTO1 HAS2 HBA1 HBA2 HBD HBE1 HBG2 HEG1 HES2 HES4 HEY1 HHEX HMBS HOXA3 HPGDS HS3ST1 HTRA1 ID2 ID4 IER5L IFT43 IGFBPL1 IKBKE IL17RD ILDR2 IMPA2 INHBA INKA1 INSIG1 INSM1 INSM2 IRX1 IRX2 ISL2 ITGA5 JAG1 KATNAL2 KAZALD1 KIF26A KIFC3 KIRREL2 KLF17 KLF6 KPNA7 KRT19 LBHD1 LCP2 LEF1 LHFPL3 LHX1 LHX3 LITAFD LMAN1L LMO1 LMO2 LPAR1 LPAR2 LRAT LRIG3 LRP4 LRRC8E LRRN1 LYAR MAB21L1 MACROH2A1 MAGI1 MAL MAP2 MAPDA MAPK15 MAPRE3 MAPT MARCHF8 MATN4 MCOLN3 MEIS2 METTL18 METTL27 MEX3B MFAP2 MID1 MID1IP1 MLLT11 MMP8 MN1 MNS1 MOK MOS MSI1 MST1R MSX1 MSX2 MTCL1 MTRFR MXI1 MYC MYCN MYH4 MYL1 MYL11 MYT1 MZT1 N4BP3 NANS NAPEPLD NAT16 NCAM1 NCS1 NDNF NDRG1 NECTIN3 NELL2 NETO2 NEUROD1 NEUROD4 NEUROG2 NFE2L3 NGF NHLH1 NHS NIPAL4 NOTUM NOVA1 NOVA2 NR2E3 NR4A1 NRARP NRP1 NSDHL NTN5 NUSAP1 OTX2 PAK1 PALD1 PAQR9 PARP3 PAX1 PAX6 PAX9 PCBP1 PCBP2 PCDHGA3 PCNA PCP4L1 PDE4B PDE6H PDGFA PDLIM2 PEA15 PHGDH PIDD1 PIK3R3 PLEKHG7 PLK2 PLOD2 PLPPR1 PLSCR3 PLXNB1 PMEPA1 PMP22 PNP POU3F1 PPA1 PPP1R14C PPP1R16B PPP2R3A PRDM13 PRDX2 PRKAR1B PRPH PRR5 PRSS8 PTAFR PTGS1 PTGS2 PTPRD PTPRT PYY RAB33A RAB3A RAB3D RAI2 RAP1GAP RAP2B RARG RASD1 RASGEF1A RASSF10 RASSF4 RAX RBP1 RCN3 RD3 RDH10 RELN RFESD RGMB RGS1 RGS20 RLBP1 RND1 ROBO4 RPAIN RRP15 RSPO3 RTBDN RUNDC3A RXRG S100A10 S1PR5 SACK1C SASS6 SATB2 SCG5 SCNN1A SCUBE2 SEMA3B SEMA3F SEMA4A SEMA6D SEPTIN6 SERPINF1 SERPINH1 SFRP2 SFRP5 SFTPB SGCG SGSM3 SHISA2 SIPA1 SIX1 SIX3 SIX6 SLC12A3 SLC13A5 SLC16A3 SLC1A3 SLC25A36 SLC29A1 SLC2A4 SLC39A8 SLC41A3 SLC4A1 SLC7A3 SLC7A5 SMAD3 SMC2 SMIM12 SMPDL3A SNAI2 SNAP25 SNCB SNX20 SOCS3 SOCS4 SOSTDC1 SOX11 SOX15 SOX3 SOX8 SPAM1 SPRED1 SPRY1 SPRY4 SPSB1 SPTLC3 SSBP1 SSBP2 ST3GAL1 ST3GAL5 STK4 STMN1 STMN2 STXBP1 SULF2 SULT2B1 SUSD1 SUV39H2 SYN1 SYP TAL1 TAMALIN TBC1D30 TBX1 TBX2 TCAF1 TCF15 TCIM TFAP2A TFAP2B TGFBI THAP11 THBS4 TIPE2 TLCD3B TLL1 TLX1 TMCC1 TMEM169 TMEM221 TMEM238 TMEM35A TNC TNFRSF11B TNFRSF6B TNIP2 TNNC2 TNNI2 TNNT3 TNS4 TOR4A TOX2 TOX3 TP63 TPBG TPD52 TPGS1 TRAF4 TRIL TRMT6 TRMT9B TRPV4 TSPAN1 TSPAN17 TSPAN18 TSPAN32 TTLL1 TTYH1 TUBA1A TUBA1B TUBB2B TUBB3 TUBG1 TULP1 TULP2 TUSC3 TWIST1 TXNL4B UBE2QL1 UBP1 UBTD1 UCK2 UCP2 UPK1B UROS USP54 VAMP2 VASH1 VCAN VEGFA VGLL1 VGLL2 VILL VSIG4 VSX1 WASHC3 WFDC2 WNT2 WNT4 ZBTB18 ZDHHC2 ZEB2 ZFP36L1 ZIC2 ZNF33A ZNF385A ZNF534 ZNF608 ZNF750 ZSWIM4 ZSWIM7

Column: develop-153-205552-TableS1.xlsx-common_RA_suppressed-125_common_RA_downregulated_genes_Xenopus_human_overlap
Genes (125): ADAMTS1 AFAP1L1 AMPH ATP1A2 ATP1B2 BAMBI BMP2 BMP4 CA10 CALHM2 CCN1 CD44 CD9 CHGA CHST7 CLDN4 COL17A1 CORO2B CRMP1 CRX CXCR4 CYP26C1 CYP27C1 DMRTA1 EBF2 EDN1 EGFLAM ELOVL4 ESM1 ESRRG EYA1 FABP7 FAM43A FGF20 FOXC2 FOXD1 FOXE1 FOXG1 FREM1 FRMD3 FRZB FZD1 GNB3 GPX1 GRHL1 GRIK1 GSC HAS2 HBA1 HBA2 HEY1 ID2 ID4 IGFBPL1 IKBKE ILDR2 INKA1 INSM1 IRX1 IRX2 ISL2 ITGA5 JAG1 KAZALD1 KIF26A KLF6 LRIG3 LRP4 MID1 MN1 MST1R MSX2 MYC N4BP3 NCAM1 NGF NRP1 OTX2 PALD1 PAQR9 PAX1 PAX9 PCP4L1 PDE4B PDLIM2 PEA15 PLK2 RXRG S1PR5 SEMA3F SHISA2 SIX1 SIX3 SLC16A3 SMPDL3A SNAI2 SOSTDC1 SPRY1 SPRY4 SPSB1 SSBP2 ST3GAL1 TAL1 TBX1 TGFBI TLCD3B TLL1 TNFRSF11B TOR4A TP63 TPBG TRIL TRMT9B TRPV4 TUBA1B VGLL2 VILL WASHC3 WFDC2 WNT4 ZBTB18 ZFP36L1 ZIC2 ZNF385A ZNF608

Column: develop-153-205552-TableS2.xlsx-Table_S2_CisBP_motif_analysis-Unnamed_1; develop-153-205552-TableS2.xlsx-Table_S2_CisBP_motif_analysis-Unnamed_3
Genes (10): FOXA1 FOXA2 GATA4 GATA6 RARA RARB RARG RXRA RXRB RXRG

Column: develop-153-205552-TableS3.xlsx-RA_LOF_NF25_downreg_n_648-ORTHOLOG_HUMAN_SYMBOL
Genes (531): ABCB6 ABCC3 ABHD6 ACER2 ACSS1 ADA ADAM11 ADAMTS1 ADAMTSL5 ADCK1 ADIPOR2 ADRA1D AEN AHSA1 AK3 AKR1B1 AKR1C2 ALAS2 ALDH5A1 ALG11 ANGPT1 ANGPT4 ANGPTL6 ANKH ANKRA2 ANKRD12 ANKRD13B ANKRD37 ANKRD45 ANP32B APBA1 APCDD1 APLN APLP2 APOA1 APOH ARHGAP12 ARHGAP22 ARHGAP28 ARHGAP45 ARID1B ARL6IP5 ARNT2 ARRB1 ASAH1 ATF3 ATL2 ATP7B ATP8B1 ATXN7L1 B3GNT3 B3GNT7 BASP1 BAZ2B BCL2L10 BCL3 BCL6 BEND3 BHLHE40 BICDL1 BMAL1 BMF BMP3 BMPR1A BOLA1 BRAP BRD10 C1orf216 C8A C8B CA7 CALB1 CASS4 CBR1 CBR4 CBX8 CCDC68 CCNA1 CCND2 CCP110 CDA CDADC1 CDC42EP1 CDC42SE2 CDH2 CDHR4 CDR2 CEMIP CERKL CFB CGNL1 CHP1 CHST14 CHST3 CISH CLDN5 CLK1 CLN6 CLU CNFN CNRIP1 COL9A1 CORO2A CPB2 CREB1 CREB3L1 CREB5 CREM CRYBA1 CYP26A1 CYP26C1 CYP27B1 CYP27C1 CYP46A1 CYP51A1 DAGLA DAPK3 DCAF6 DENND2C DEPDC1 DEPTOR DESI2 DGKE DHCR24 DHH DHRS3 DHRS7C DIABLO DIO2 DIPK1C DIRAS3 DIXDC1 DNAJA4 DNAJB1 DNAJB9 DNAJC16 DNM1 DUSP16 DUSP5 DVL1 EDA2R EDF1 EDN3 EGFR EIF4E3 ELAPOR1 ELL3 EMILIN1 ENTPD4 EPB41L3 EPHX3 ERN2 ERP29 ETS1 ETV6 EXOC3L2 F10 F2 F2R FABP6 FAM107B FAM167B FAM20A FBXL4 FBXO45 FBXO8 FCN1 FETUB FGF10 FGF7 FGFR3 FHDC1 FLT1 FOSL1 FOXC1 FOXH1 FOXN2 FRMD6 FZD5 GAB2 GAD1 GADD45G GALNT16 GALNT7 GAS7 GATA3 GATA4 GBX2 GCLC GFRA3 GLI2 GLIPR2 GLYR1 GNG12 GNGT2 GP1BB GPR27 GPRC5A GPRC6A GRAMD4 GRB10 GRM3 GSTA4 GSTP1 H2AJ H6PD HABP2 HAO2 HDAC7 HERC2 HERC4 HES3 HES5 HES7 HESX1 HGSNAT HIGD1A HNF1B HOMER3 HOXA1 HOXA2 HOXA3 HOXB1 HOXB2 HOXB4 HOXB5 HOXC5 HOXD1 HPCAL1 HSP90B1 HSPA13 HSPA2 HSPA5 HSPH1 HUNK HYAL1 HYAL2 HYOU1 IKZF1 IL10RB IL11RA IL1B IL1R1 IL6ST IQSEC2 IRF1 IRX1 IRX3 IRX4 ITGA2B ITGB5 ITIH2 JAM2 KCNA4 KCTD12 KNG1 LANCL2 LARP4 LBH LDLRAP1 LGI4 LGR4 LHX1 LIN28B LIPG LMCD1 LMF1 LMTK1 LONRF2 LOXL1 LRRC24 LRRC8A LTBR LYPD1 MAMDC2 MAP3K8 MAST1 MECOM MEIS3 MEMO1 MEX3A MFSD2A MFSD8 MIGA2 MLF1 MMP8 MMRN2 MOSPD2 MRAS MSRA MSRB1 MUC22 MVP MYD88 MYH6 MYL1 NAB1 NAPEPLD NAPRT NARF NAT8 NCK2 NECAP1 NHERF1 NKAIN4 NOXO1 NR2F1 NR4A1 NR4A2 NR6A1 NRIP1 NTF4 NUAK2 OAF OAT OCEL1 OGDHL OLFM4 ONECUT1 OSGIN1 OSR1 OTUD4 PABPN1L PAFAH2 PARP3 PARPBP PAWR PAX8 PBX1 PBX2 PCED1A PDIA6 PDK3 PDX1 PDZK1IP1 PEX11B PFKFB3 PHF6 PHKB PIGP PIGV PKDCC PLEKHA4 PLPPR3 PLS1 PLSCR1 PMS1 PNLIP PNP POU3F4 PPIP5K1 PPM1K PPP1R10 PPP1R14A PPP1R3C PRDM1 PRKAG2 PROC PROSER2 PRR15 PRTG PSAT1 PSME3 PSPH PTAFR PTGR2 PTHLH PTPRN PURG PXYLP1 PYGO1 RAB20 RAB23 RAB36 RAB40B RAB8B RAMP1 RARA RASL11B RASSF7 RBM47 RBMS2 RBP1 RBPMS RCOR1 RETN RFFL RFK RFX6 RHOBTB3 RIC1 RIPPLY2 RIPPLY3 ROR2 RPS6KL1 RPUSD1 RRBP1 S1PR5 SAMD11 SAMSN1 SANBR SAT1 SBNO2 SCOC SCUBE2 SDC1 SDF2L1 SEC14L3 SEC22C SEL1L3 SELENOP SEMA3A SEMA3B SEMA4B SEPTIN12 SERPINC1 SERPINE1 SFRP1 SFRP2 SFRP5 SGMS2 SGPP2 SH2D4A SH3BP2 SH3KBP1 SHD SIK1 SKAP1 SKI SLC12A1 SLC13A5 SLC16A6 SLC17A5 SLC1A3 SLC25A13 SLC25A16 SLC25A46 SLC29A1 SLC34A2 SLC38A8 SLC39A3 SLC5A1 SLC5A3 SLC60A2 SLC6A14 SLC7A1 SLC7A5 SMAD4 SMPD3 SMTN SNX31 SNX8 SOAT1 SOCS1 SOCS3 SOX1 SOX3 SOX9 SPDEF SPHK2 SPMIP2 SPSB4 STAT3 STING1 STMN3 STYXL2 TACR1 TBX5 TBX6 TEC TES TFAP2E TGM2 TH THAP5 THNSL1 TIE1 TLCD3A TMEM170B TMEM178A TMEM184B TMEM184C TMEM198 TMEM252 TMEM35A TMEM64 TMEM72 TMPRSS2 TNFRSF12A TNFRSF6B TP53BP2 TPBG TRAM2 TRIM44 TRIM67 TRMT9B TRPM8 TSC22D2 TSHZ1 TSHZ3 TSPAN12 TSPAN15 TTC32 TTC6 TTLL4 TTLL7 UCP2 ULK1 UMAD1 UPP1 USH1C USP16 USP33 UTP23 VIL1 VPS26B VSTM4 WDFY2 WFDC2 WNK4 WNT2 WNT9A WT1 YTHDF3 ZBTB21 ZC2HC1C ZCCHC2 ZFAND2A ZFAND5 ZIC3 ZNF839

Column: develop-153-205552-TableS3.xlsx-RA_LOF_NF25_upreg_n_942-ORTHOLOG_HUMAN_SYMBOL
Genes (763): ABCD3 ABLIM3 ABTB2 ACAT1 ACKR3 ACOX1 ACOX2 ACSS1 ACTA2 ACTC1 ADA2 ADAMTS1 ADAMTS17 ADCY4 ADD2 ADGRG2 ADRB2 AFAP1L2 AFF1 AGA AIFM3 AKR1A1 AKR1D1 ALDH1A1 ALDH7A1 ALDOB ALG14 ALOX5 AMBP AMOTL2 ANGPTL4 ANKDD1B ANKRD35 ANO10 ANXA1 ANXA10 ANXA2 ANXA5 ANXA6 AOX1 AP1G2 AP1S2 APBB1IP APOE ARHGAP10 ARHGAP25 ARHGAP26 ARHGAP32 ARHGAP33 ARHGAP40 ARHGDIB ARHGEF25 ARHGEF4 ARRDC2 ARSJ ARTN AS3MT ASAP1 ASAP2 ASB9 ASCL1 ASPA ASS1 ATN1 ATP12A ATP1A2 ATP1B3 ATP2A3 ATP5PD ATP8A1 ATXN1 AVIL AWAT1 AXIN2 B4GALNT4 BACH2 BAG2 BAIAP2L2 BCAM BCL2L14 BHLHE40 BHMT BIN2 BIRC5 BLNK BNC1 BORCS6 BPGM BTBD19 BTK CABP1 CADM2 CALB2 CALHM2 CALHM4 CAMK2D CAMTA2 CAPG CAPN2 CAPN8 CASP8 CBFA2T3 CCDC69 CCN1 CCN2 CCN3 CD4 CD81 CDC42EP3 CDH15 CDH4 CDH5 CDKL1 CDO1 CDX2 CDX4 CELA2A CENPU CKMT1B CLCA1 CLCN2 CLDN34 CLDN5 CLEC4E CMTM7 CNBD2 CNDP2 CNKSR1 COL11A1 COL14A1 COL1A1 COL24A1 COL2A1 COL5A2 COL5A3 COL6A1 COL6A2 COL6A5 COL8A1 COL9A2 COLGALT2 COMT CPA6 CRABP2 CRIP1 CRISP1 CRLF1 CRP CRYGA CSDC2 CSRNP1 CST7 CTHRC1 CUL5 CXCL8 CXCR4 CXXC4 CYB5R2 CYGB CYP17A1 CYP1A1 CYP26C1 CYP2A6 CYP2U1 CYP3A4 CYP46A1 CYP4B1 CYRIB CYTH2 DAPL1 DAZL DBNDD1 DBP DCN DDAH2 DDT DDX25 DESI1 DGAT2 DHRS9 DISP1 DLC1 DLK2 DLL1 DLX4 DLX6 DMPK DMRTA1 DNAJC22 DNASE2B DND1 DOK4 DOP1B DPP10 DPYSL3 DTX1 DUSP1 EBF2 EBF3 EDNRA EFNA5 EGFL6 EGFL7 EGLN3 EGR1 EGR2 EGR4 EHBP1 EMID1 EMX2 ENO1 ENOX1 ENPP3 ENTPD2 ENTPD3 EPGN EREG ERG28 ESM1 ESR1 EVL EXOC3L1 EXTL2 F13A1 F3 FAAH FAHD2A FAIM FBN3 FBXL7 FCHSD1 FDXR FECH FER1L6 FEZ1 FGB FGF13 FGF20 FGFBP1 FGFBP2 FKBP10 FKBP11 FKBP1B FKBP7 FLT3LG FMNL1 FOS FOXC2 FOXD1 FOXG1 FOXI2 FOXJ1 FOXL2 FOXQ1 FRRS1 FRYL FSTL3 FTCD FTO FUCA1 FUT6 FXYD1 FZD1 FZD10 FZD2 G6PC1 GABARAPL1 GAD1 GAL3ST4 GALNT14 GALNT18 GARS1 GAS1 GAS7 GAST GATA1 GGH GJB2 GJB3 GJB5 GJD4 GLTPD2 GM2A GNRH2 GPD2 GPM6B GPR146 GPR151 GPSM1 GPX1 GPX7 GPX8 GRHPR GRIP1 GRK4 GRPEL2 GTSF1 HAND2 HAP1 HAPLN3 HAS2 HBA2 HBD HBE1 HBG1 HBP1 HDAC2 HDAC7 HEPHL1 HEY1 HGF HHEX HMBS HMGCS1 HMX3 HNF1A HOXA5 HOXA7 HOXA9 HOXB7 HOXB9 HOXC10 HOXC12 HOXC8 HOXC9 HOXD10 HOXD11 HPGDS HPSE HS3ST1 HS3ST3A1 HSD17B14 HSPA12B HSPBAP1 HYCC1 HYKK ID4 IDO1 IFITM1 IGF2 IGFBP2 IL1R2 IL6R INF2 INHBB INKA1 INSIG1 IRF2 IRF5 IRX2 ISL1 ITGA6 ITGB4 IZUMO1R JAG1 KANK2 KAZALD1 KCNJ13 KCNK5 KCNK6 KCNN2 KCNQ1 KIAA0930 KLF2 KLF3 KREMEN1 KREMEN2 KRT12 KRT20 KRT80 KYNU LAMB4 LCP1 LCTL LDHB LDHD LGALS3 LGALS4 LGMN LHX2 LIMCH1 LITAFD LMO1 LOXL2 LPAR3 LRP4 LRRN1 LRRN4CL LTBP1 LUM LY6G6C LYPD2 LYPD6 MAB21L2 MACROH2A1 MAF MAL MAL2 MALL MAP4 MAPDA MAPT MARVELD1 MASP2 MATN4 MCAM MCU MDH2 MFAP3L MFGE8 MGAT3 MGST1 MIMS2 MLLT3 MMP11 MMP2 MMP9 MOB2 MREG MSLN MSRB2 MSTN MSX2 MTLN MTTP MXRA7 MYB MYBPC3 MYH6 MYL4 MYL7 MYO1D MYO1F MYOCD MYRF MYT1 N4BP2L1 NAALAD2 NADSYN1 NANOS1 NANOS3 NCCRP1 NCKAP1L NDP NDRG1 NDRG4 NDUFB7 NETO2 NEUROD1 NEUROG1 NEXN NGEF NGFR NISCH NKD1 NKX2-3 NKX2-5 NKX2-6 NKX2-8 NKX3-1 NOG NOS1 NOTUM NPTX1 NPTX2 NRL NT5E NTF3 NTN3 NTN5 OCIAD2 OGN OLFML2B OSER1 OTX1 OTX2 P2RY1 P2RY10 P4HA1 PACSIN3 PADI4 PAK1 PAK6 PALMD PAQR5 PAQR9 PARVB PAX1 PAX9 PCBP2 PCDH8 PCK1 PCOLCE PCSK1 PCSK6 PDCL3 PDGFC PDGFRL PDLIM3 PFKFB1 PFKP PFN4 PGAP3 PGAP6 PIK3AP1 PIK3IP1 PIK3R6 PITX1 PKIB PKIG PLA2G4A PLAT PLCD3 PLEKHG5 PLEKHG7 PLEKHO2 PLK3 PLLP PLOD2 PLPPR2 PMP22 PNPLA1 POF1B POLR2I POPDC3 POSTN POU4F1 PPIC PPP1R1C PPP1R42 PRICKLE4 PRKCD PRKD3 PRODH PRPH PRRG2 PRRX2 PRTN3 PSCA PTGDS PTGES3L PTGR1 PTGS2 PTPRZ1 PXDN PYY QDPR RAB11B RAB11FIP5 RAB27B RAB32 RAB5B RAB6B RAC2 RAI14 RAI2 RALGAPB RASGEF1A RASGRP2 RASSF10 RBM11 RCN3 RELN REPS2 RERGL RET RFESD RFLNB RGS18 RGS2 RHAG RHBG RHOF RHOH RIMS3 RNF125 RNF130 RNF14 RNF222 ROBO4 RPE65 RPH3AL RSPO3 RTBDN S100A10 S1PR1 SACK1C SACK1E SASH1 SATB2 SCG5 SCGN SDS SELENBP1 SEMA4G SEMA5B SEMA6A SERPINB1 SERPINB4 SERPIND1 SERPINF1 SERPINH1 SERTAD1 SFXN3 SH2D6 SH3BGRL2 SH3PXD2A SHF SHH SIAE SIL1 SINHCAF SIRT2 SIX1 SLA SLC12A3 SLC12A9 SLC25A18 SLC25A34 SLC26A2 SLC29A1 SLC2A4 SLC30A8 SLC39A8 SLC40A1 SLC41A3 SLC46A3 SLC5A9 SLC6A13 SLC6A4 SLC7A11 SLC7A2 SLITRK6 SMAD3 SMAD6 SMAD9 SMIM22 SMNDC1 SMPD3 SMPX SMYD1 SNAI2 SNCAIP SNX20 SNX25 SNX4 SORCS1 SOWAHA SOWAHB SOX21 SOX4 SP8 SPARC SPDYC SPI1 SPRY1 SPRY4 SPTB SST ST3GAL2 ST3GAL6 STARD5 STAT6 STK25 STK4 STMN2 STRA6 STRIP2 SUSD1 SVEP1 SYK SYNPO SYT15 TACC2 TAGAP TAL1 TBC1D8 TCAF1 TESC TFAP2B TFAP2E TFPI2 TGFB1 TGFB2 TGFBR3 TGIF2 TGM5 TGM7 THBS1 THBS3 TIMP2 TIPE2 TLL2 TLX1 TM6SF2 TMEM107 TMEM164 TMEM184A TMEM234 TMEM255B TMEM26 TMEM268 TMEM37 TMEM54 TMEM82 TMEM86A TMPRSS2 TNF TNFRSF19 TNFRSF9 TNNI1 TNNI3 TNRC18 TNS4 TOX2 TOX3 TP53I3 TRABD2B TRAF3IP3 TRAF4 TRARG1 TRERF1 TRIM2 TRIM36 TRIM55 TRPM7 TRPV4 TSC22D3 TSPAN1 TSPAN18 TSPAN32 TUBB2B TUBB3 TUBB6 TYRO3 UACA UNC45B UNC93B1 UNKL USH1G VASN VEGFA VGLL2 VIPR1 VSIR VWA2 VWA5A WAS WFDC1 WIF1 WNT2B WNT5A WNT8A WNT9B WWC1 YPEL1 ZC3H12B ZDHHC1 ZNF148 ZNF16 ZNF385A ZNF750 ZNRF2

Column: develop-153-205552-TableS3.xlsx-RA_LOF_NF33_downreg_n_791-ORTHOLOG_HUMAN_SYMBOL
Genes (646): ABCB1 ABCB6 ABCC2 ABCC3 ABCG2 ABHD1 ABHD6 ABO ACKR3 ACSS1 ACSS2 ACY1 ACY3 ADA ADAM9 ADAMTS1 ADAMTS15 ADH1C ADH7 ADRA1D AGBL3 AGR3 AGT AGTR1 AGXT AIRE AK3 AKR1A1 AKR1B1 AKR1C1 AKR1D1 ALDH6A1 ALG14 ALLC ALX1 AMBP AMN1 AMPD2 ANGPT4 ANGPTL2 ANGPTL3 ANGPTL6 ANKH ANKRD65 ANKS4B ANXA10 ANXA13 AOC1 APCDD1 APLP2 APOH ARHGAP22 ARHGAP25 ARHGAP45 ARL3 ARNT2 ARSH ARSJ AS3MT ASF1A ASPA ASPDH ASPNAT ASRGL1 ATF3 ATP12A ATP7B B3GNT3 B3GNT7 B4GALNT3 B4GALT1 BASP1 BCL2L10 BCL3 BCL7B BEST3 BMF BMP5 BNC1 BSND BSPRY BZW2 C1QTNF9B C1orf116 C1orf21 C7 C8A C8B CA6 CA7 CA9 CALB1 CAPN13 CAPN5 CAPN8 CAPSL CARD19 CARNS1 CASD1 CAT CAV2 CAVIN1 CCDC92 CCKAR CCNA1 CCNO CD28 CDA CDC42EP1 CDH16 CDH17 CDHR3 CDHR5 CDKL5 CEBPB CELF2 CERKL CFB CFI CGA CGREF1 CGRRF1 CHD5 CHDH CIDEC CISH CLCN2 CLCNKB CLDN14 CLDN15 CLDN19 CLDN2 CLDN5 CLDN8 CLEC10A CLEC14A CLIC1 CLIP4 CLTRN CLU CNFN CNGB1 COL11A1 COL1A1 COL1A2 COL3A1 COL5A3 COLEC10 COLEC11 CORO2A CORO2B CPB2 CPLX2 CPN1 CPT2 CRB2 CREB3L1 CRELD2 CRIP1 CRYBA1 CSF1 CSGALNACT1 CSRP2 CTSE CXCL2 CYB5R2 CYP11A1 CYP1A1 CYP26A1 CYP26B1 CYP2J2 CYP46A1 CYP4B1 CYP51A1 DAB2 DACH1 DCDC2 DCT DESI2 DGAT2 DHCR24 DHH DHRS3 DIO2 DIO3 DIRAS3 DKK1 DMRT2 DPYD DUSP5 DYNLT2B DZIP1L EBP EDAR EDN3 EHD2 ELOVL1 EMX1 ENPEP ENPP6 ENTPD5 EPB41L4A EPCIP EPS8 ERP27 ERP29 ERRFI1 ESRRG ETNK1 F12 F13B F2 F5 F9 FABP1 FABP2 FABP3 FABP6 FAM167B FAM20A FCN1 FCN2 FETUB FGA FGD3 FGF7 FGL1 FGL2 FHDC1 FILIP1 FLRT3 FOLR1 FOXF1 FOXI2 FOXJ1 FOXP2 FRZB FXYD2 GADD45B GAL3ST1 GALNT14 GATA3 GATA4 GATA6 GBP6 GCAT GCK GCM1 GCNT2 GCNT3 GDPD5 GFRA3 GGT1 GGT5 GLS2 GMIP GPC1 GPR143 GPR4 GPX3 GRTP1 GSTA4 GYG1 HABP2 HAL HAO2 HHEX HK2 HLF HNF1B HOGA1 HOOK1 HOXA1 HOXA5 HOXB1 HOXB2 HOXB4 HOXB5 HOXB6 HOXB7 HOXC5 HOXC6 HOXD1 HOXD4 HOXD8 HOXD9 HPCAL1 HRH2 HS3ST1 HSD11B1 HSD3B1 HVCN1 HYAL4 ICAM5 IDI1 IGFBP4 IL1R2 ILDR2 IMMP1L IMMP2L INHBC INPP5B INS INSRR IPMK IRX3 ITIH2 ITIH4 JADE3 JAG2 JAM2 KCNA4 KHDRBS3 KIAA1614 KIRREL2 KNG1 KRT15 KRT20 KYNU LBX1 LCAT LDHB LDLR LDLRAP1 LEAP2 LGALS2 LGI4 LHX9 LIPG LNX2 LRP2 LTB4R LYPD1 LYPD6 LYPD6B MALT1 MAMDC2 MAST1 MB21D2 MCF2 MCIDAS MEIG1 MEMO1 MEST MET MGLL MIOX MISP3 MLANA MLKL MMP28 MNX1 MOCS1 MPDZ MPO MPST MRPL32 MSMO1 MSRA MTTP MUC22 MYO5A MYO5C MYO7A MYRF NAALAD2 NAT8 NCAM1 NCMAP NGB NGEF NHERF1 NIPAL4 NKAIN4 NKX2-1 NKX3-1 NKX3-2 NKX6-2 NOD1 NOS1AP NOXRED1 NPB NPC1L1 NPHS1 NPHS2 NPPB NR0B1 NR2F2 NT5E NTN3 NTN4 OCEL1 OGDHL OGN OIT3 OLFML3 ONECUT1 ONECUT2 OSGIN1 OSGIN2 OSR1 P2RX2 P3H2 PAFAH2 PAX2 PAX3 PAX8 PBX1 PCED1A PDE1A PDE4C PDGFB PDGFC PDX1 PDZK1 PDZK1IP1 PEX11G PGP PGPEP1 PHOX2A PIK3R5 PITX2 PKD1L1 PKDCC PKNOX2 PLEKHB2 PLOD2 PM20D2 PMEL PMP2 PNCK PNLIP PNP POLR2H PPARA PPARGC1A PPM1J PPM1K PPP1R3B PPP1R3C PRKG1 PROC PRODH2 PRR15 PRR5L PSCA PTF1A PTGER3 PTGIS PTGR2 PTGS2 PTH1R PTPRO PXDC1 PXYLP1 PYGL QDPR QRFPR RAB37 RAB38 RAB3B RAMP1 RAP1GAP2 RARA RARRES1 RASGRP3 RASSF10 RASSF7 RBM47 RBP1 RBP2 RBPMS RELN RENBP RFX6 RGN RHBG RHOBTB2 RHOBTB3 RIPPLY2 RIPPLY3 RMDN1 RNF150 ROBO1 ROBO3 RPUSD1 RSPH10B RSPO2 RXRG SCFD2 SCNN1B SCNN1G SDC1 SEC14L3 SEMA3B SEMA3D SERPINA1 SERPINE1 SFRP1 SFRP2 SFRP5 SFXN2 SGK3 SH3BP2 SH3TC1 SHANK2 SHBG SHD SIM2 SIX2 SKAP1 SLC12A1 SLC12A2 SLC13A2 SLC13A5 SLC22A13 SLC22A8 SLC23A1 SLC23A3 SLC24A5 SLC25A45 SLC26A1 SLC26A6 SLC27A2 SLC2A7 SLC2A9 SLC34A2 SLC34A3 SLC38A8 SLC3A1 SLC45A2 SLC4A11 SLC4A4 SLC5A1 SLC5A11 SLC5A12 SLC5A2 SLC5A9 SLC6A14 SLC6A19 SLC7A9 SLCO1A2 SLCO1B3 SLCO2B1 SMPD3 SNX31 SOD3 SOSTDC1 SOWAHC SPI1 SST ST3GAL6 ST6GAL1 ST6GAL2 ST6GALNAC3 ST6GALNAC6 STAB2 STARD10 STEAP1 STING1 STON1 STX11 SULF2 SUSD3 SYCP2L SYNGR1 TBX2 TBX4 TBX5 TCF15 TCF21 TDO2 TES TGM1 TGM2 THNSL2 TINAGL1 TLCD3A TM4SF4 TM4SF5 TMC4 TMED8 TMEM130 TMEM184A TMEM221 TMEM229B TMEM26 TMEM50A TMEM63C TMEM72 TMEM98 TMPRSS2 TMTC2 TNFSF15 TOR3A TP53I11 TPH1 TPTE2 TRABD2B TRERF1 TRPM8 TRPV4 TSGA10 TSHZ1 TSHZ2 TSHZ3 TSPAN10 TSPAN12 TSPAN16 TSPAN5 TST TTC6 TUBA1A TUBA4B TUBAL3 TYRP1 UBASH3B UGT1A1 UGT1A6 UGT8 UPK2 URAD USP2 VASH2 VHL VIL1 VIT VSIG4 VSIR VSNL1 VSTM4 VTCN1 VTN VWDE WDR86 WNT10A WNT2B WNT4 WNT9A WRAP73 WT1 XPNPEP2 XYLB ZC3H12A ZNF385B ZP4
